Paper: PMC6842085
Gene lists read by software from the paper's tables and supplementary files (Rummagene). Names were converted to human gene symbols, whatever the organism studied; row order is not kept.

Column: NIHMS1530157-supplement-4.xlsx-WNT_leadingEdgeGenes-Progressive_vs_Stable_at_baseline; NIHMS1530157-supplement-5.xlsx-WNT_GSEA-Unnamed_0
Caption: DMRs, the majority of which were also hypomethylated in progressive MDS. (Figure 2A and **Supplementary Table 4**)
Genes (149): APC, APC2, AXIN1, AXIN2, BTRC, CACYBP, CAMK2A, CAMK2B, CAMK2D, CAMK2G, CCND1, CCND2, CCND3, CER1, CHD8, CHP2, CREBBP, CSNK1A1, CSNK1A1L, CSNK1E, CSNK2A1, CSNK2A2, CSNK2B, CTBP1, CTBP2, CTNNB1, CTNNBIP1, CUL1, CXXC4, DAAM1, DAAM2, DKK1, DKK2, DKK4, DVL1, DVL2, DVL3, EP300, FBXW11, FOSL1, FRAT1, FRAT2, FZD1, FZD10, FZD2, FZD3, FZD4, FZD5, FZD6, FZD7, FZD8, FZD9, GSK3B, JUN, LEF1, LRP5, LRP6, MAP3K7, MAPK10, MAPK8, MAPK9, MMP7, MYC, NFAT5, NFATC1, NFATC2, NFATC3, NFATC4, NKD1, NKD2, NLK, PLCB1, PLCB2, PLCB3, PLCB4, PORCN, PPARD, PPP2CA, PPP2CB, PPP2R1A, PPP2R1B, PPP2R5A, PPP2R5B, PPP2R5C, PPP2R5D, PPP2R5E, PPP3CA, PPP3CB, PPP3CC, PPP3R1, PPP3R2, PRICKLE1, PRICKLE2, PRKACA, PRKACB, PRKACG, PRKCA, PRKCB, PRKCG, PRKX, PSEN1, RAC1, RAC2, RAC3, RBX1, RHOA, ROCK1, ROCK2, RUVBL1, SENP2, SFRP1, SFRP2, SFRP4, SFRP5, SIAH1, SKP1, SMAD2, SMAD3, SMAD4, SOX17, TBL1X, TBL1XR1, TBL1Y, TCF7, TCF7L1, TCF7L2, TP53, VANGL1, VANGL2, WIF1, WNT1, WNT10A, WNT10B, WNT11, WNT16, WNT2, WNT2B, WNT3, WNT3A, WNT4, WNT5A, WNT5B, WNT6, WNT7A, WNT7B, WNT8A, WNT8B, WNT9A, WNT9B

Column: NIHMS1530157-supplement-3.xlsx-assoGenes_DMRs_ProgFUVsStableFU-Unnamed_14
Caption: (absolute average methylation difference ≥25% and false discovery rate [FDR] <10%) (Figure 1B and **Supplementary Table 3**)
Genes (622): ABAT, ACSF3, ACTR3B, ACTR6, ACTRT2, ADAM8, ADAMTSL2, ADAMTSL5, ADGRA1, ADM2, ADSS1, AFAP1, AGTRAP, AHRR, AKT1, ALAD, ALG10, ANKH, ANKMY1, ANO5, AP1B1, AP3S2, APCDD1, APLP1, APOBEC3A, APOBEC3A_B, APOBEC3B, ARC, ARHGEF16, ARHGEF17, ARHGEF33, ARHGEF4, ARL16, ARL4A, ARMC9, ARMH4, ARPIN-AP3S2, ARRDC1, ASPG, ATAD3B, ATP2A1, ATP6AP2, ATP6V0A1, ATXN10, AVPR2, B3GALT6, B3GNT8, BAIAP2, BCHE, BCL7A, BHLHA15, BMP8B, BRD1, BRF1, BRSK2, BSG, BST1, BTBD2, BTBD6, BUB3, C16orf82, C19orf12, C1QTNF12, C1QTNF8, C1RL, C1orf167, C1orf94, C2CD2, CABLES1, CACFD1, CACNA1A, CACNA1I, CACNA2D4, CACNB3, CADM1, CALM1, CAMK2B, CAMK2G, CAMSAP1, CAPN10, CARD14, CARD19, CBARP, CBFA2T3, CBLB, CBLN4, CBS, CCDC106, CCDC137, CCDC154, CCDC57, CCDC85C, CCDC88B, CCT8L2, CD68, CD7, CDH4, CDIPT, CDK18, CDKAL1, CDT1, CEBPA, CELSR3, CEP170B, CFAP251, CFAP46, CHD4, CHLSN, CHRNB1, CHRNE, CHTF18, CIBAR2, CIDEA, CIMAP1B, CLCN6, CLCN7, CNDP1, CNDP2, CNTFR, COL18A1, COL4A2, COL5A1, COL6A2, COQ4, COX17, CPZ, CRX, CSMD1, CSNK1D, CSNK1E, CSNK1G2, CTDSP1, CUX1, CYB561, CYB5D1, CYP26A1, CYP2W1, DCTD, DDX27, DECR2, DENND5B, DGLUCY, DHX35, DIP2C, DLGAP2, DLX3, DLX4, DNAJB6, DNALI1, DPP6, DRC2, DRC8, DRD3, DUSP28, DUSP8, EEF1E1, EFNA2, EGFR, EHMT1, EIF3C, EIF3CL, ELFN2, EN2, ENGASE, ENHO, ENTPD8, EP300, EPHX1, EPYC, ERRFI1, ESRP2, EVPL, EXD3, FAM171A1, FAM53A, FAT4, FBXL5, FGF18, FGFRL1, FIZ1, FKBP11, FKBP1B, FKBP4, FNDC1, FRMD1, FSCN1, FUT7, FZD10, FZD2, GABRG3, GALNS, GALNT15, GALNT2, GALNT9, GALR1, GAPDH, GATA3, GATA5, GATD3, GC, GFRA1, GJD3, GLI2, GLTP, GMCL1, GNG13, GNG7, GOLGA7, GOT2, GPR132, GPR35, GRAMD4, GRID1, GRIFIN, GRIN2A, GRIN2D, GRTP1, GSE1, H1-7, HAUS3, HCN2, HES5, HGS, HM13, HMX1, HPCAL1, HPD, HS3ST3A1, HSPA8, HTR1E, HTRA3, HYCC1, ID4, IDUA, IFFO1, IFNL1, IFNL2, IFNL3, IFNL4, IFT140, IGSF9B, INF2, INPP5K, IQSEC3, IRF2BP1, IRX2, IRX4, ISYNA1, ITFG2, ITPRIPL2, JAG2, JAKMIP1, JAKMIP3, KAZN, KBTBD11, KCNG2, KCNH2, KCNQ1, KCNQ2, KCNT1, KDELR1, KDM2B, KHDC1, KIF13A, KIF17, KIF26A, KLF16, KLHDC4, KMT5C, KPNA5, KRT78, KRT8, KRTAP10-2, KRTAP5-1, LAMA5, LDLR, LFNG, LGSN, LHX5, LIMD1, LMF2, LPCAT1, LRCOL1, LRP5, LY6D, LY6K, LYNX1, LYPD2, MAD1L1, MAFK, MAML3, MAP2K2, MARVELD3, MAZ, MBOAT4, MCCC1, MCF2L, MCHR1, MEAF6, MELTF, METAP2, METRNL, METTL16, METTL2A, MEX3B, MFSD2B, MGAT5B, MIOX, MKNK2, MMRN2, MORN1, MRI1, MRPL12, MRPL20, MRPL36, MRTFA, MTHFR, MVP, MXD4, MYMK, MYO18A, MYO3B, MYOM2, N4BP3, NALF1, NANOS3, NAP1L3, NCAPH2, NCLN, NDOR1, NDUFS6, NFIC, NFIX, NID1, NINJ1, NKD2, NKX1-1, NKX2-1, NKX2-2, NKX6-2, NME4, NOP2, NPAS1, NPIPB6, NPIPB9, NPLOC4, NR5A1, NR6A1, NRDE2, NRROS, NTN1, NUAK1, NUB1, NUDT14, NUP107, NXN, NXPH1, OR52K2, OSBPL10, OSBPL5, OTOS, P2RX7, PABPN1L, PAGR1, PAH, PAK4, PALM, PANK4, PARVB, PCDHA1, PCDHA2, PCDHA3, PCDHA4, PCDHA5, PCDHA6, PCDHA7, PDE4B, PDGFA, PDGFB, PDZRN3, PEPD, PEX10, PGAP6, PHETA2, PHLPP1, PIP4K2A, PIP5K1C, PITPNA, PJVK, PKP1, PLA2G15, PLCH2, PLD4, PLEKHH3, PODN, POLN, POLR2F, PPARGC1B, PPEF1, PPIE, PPP1CB, PPP1R15A, PPP6R2, PRAM1, PRDM16, PREX1, PRKAG2, PRKAR1B, PRMT7, PROC, PRPF8, PRR20A, PRR20B, PRR20C, PRR20D, PRR20E, PRR23B, PRR5, PRRT2, PRRX1, PRRX2, PRSS22, PRSS27, PSCA, PSMD9, PSTPIP1, PTF1A, PTPRN2, PTTG1IP, PWP2, QKI, QTGAL, RAB11FIP3, RARA, RASL11A, RBFOX3, RER1, RETREG1, RFLNA, RFPL1, RGS2, RILP, RMI2, RND1, RNF112, RNPEPL1, ROBO2, RP1L1, RPL3, RPS6KA5, RPUSD1, RRAGD, RUSC2, RXRA, SACK1D, SACK1E, SALL3, SARDH, SBF1, SBNO2, SCARF1, SCARF2, SCNN1D, SCO2, SDF4, SEC61A1, SECTM1, SETD5, SF3A2, SH3GL1, SHANK1, SHANK2, SHISA8, SIMC1, SIVA1, SKOR2, SLC12A7, SLC22A11, SLC24A3, SLC25A10, SLC26A1, SLC27A4, SLC29A4, SLC2A6, SLC35E4, SLC43A2, SLC45A3, SLC4A1AP, SLC6A3, SLC6A5, SLC6A8, SLC7A6, SLC7A6OS, SLCO1B3, SLIT1, SLURP1, SLX9, SMC4, SMOC2, SNIP1, SNX25, SOX8, SOX9, SPO11, SPTBN5, SRL, STK32C, STX1A, SULT2A1, SUMO3, SUN1, SYCN, SYNGR4, SYTL3, TAFA4, TBC1D22A, TBC1D24, TBC1D3B, TBC1D3F, TBC1D9B, TEPSIN, TERT, TFDP2, TGIF2-RAB5IF, TH, THBS2, THEM6, THSD7B, THUMPD3, TIAM2, TIGD5, TIMM13, TIPE3, TK2, TLCD2, TLE2, TLE6, TMEM130, TMEM132B, TMEM143, TMEM160, TMEM204, TMEM63A, TMEM86B, TMPRSS12, TMPRSS9, TMTC1, TNFRSF14, TNFRSF18, TNFRSF4, TNFSF14, TNXB, TP73, TPPP, TPRX1, TRAF2, TRAPPC12, TRAPPC2L, TRIM21, TRIM25, TRIM59, TRIP6, TRPV4, TRRAP, TRUB2, TSNARE1, TSPAN9, TSPEAR, TTC34, TUBGCP2, TYMP, U2AF2, UBAC1, UBE2G2, UBE2I, UBE2J2, UBIAD1, UGT2B17, UNC13D, URM1, USP26, UTF1, VENTX, WDCP, WDR4, WDR81, WDR86, WFS1, WIPI2, WNK2, WNT7B, XKR6, XRCC2, YPEL1, YWHAZ, ZBED11, ZBED4, ZBTB42, ZC3H3, ZDBF2, ZFP90, ZFPM1, ZFR, ZFYVE28, ZNF160, ZNF415, ZNF429, ZNF511, ZNF524, ZNF579, ZNF580, ZNF581, ZNF608, ZNF644, ZNF678, ZNF710, ZNF74, ZNF77, ZNF784, ZNF865, ZNHIT3, ZSWIM4

Column: NIHMS1530157-supplement-1.docx-1-Mutation
Caption: at the time of progression (11.3 vs. 9.6 g/dl, Wilcoxon rank-sum test, p <0.01) (**Supplementary Table 1**)
Genes (18): ASXL1, CBL, CEBPA, ETV6, EZH2, FLT3, IDH2, JAK1, KRAS, NRAS, PHF6, RUNX1, SF3B1, TET1, TET2, TP53, TYK2, WT1

Column: NIHMS1530157-supplement-2.xlsx-assoGenes_DMRs_ProgBLVsStableBL-Unnamed_14
Caption: in the stable MDS patients (Stable=1.2, Progressive=3.2, Wilcoxon Rank-sum test p-value=0.01) (Figure 1A and **Supplementary Table 2**)
Genes (369): ABR, ACER1, ACP4, ACSF3, ACTRT2, ADAMTSL2, ADGRA1, AGXT, ALDH1L1, ALDH3B2, ALG10, ALKBH7, ANKRD24, ANKRD33B, AP1B1, APCDD1, APOBEC3A, APOBEC3A_B, APOBEC3B, ARHGEF10, ARHGEF18, ARHGEF4, ASCL3, ATCAY, ATF6, ATP4A, ATP9B, ATXN10, B3GNT8, B4GALT2, BARHL2, BCL7A, BOK, BSG, BUD13, C10orf67, C11orf65, C19orf44, C19orf81, CABLES2, CACFD1, CAMTA1, CARD14, CATSPERH, CCDC106, CCDC137, CCDC154, CCDC57, CCDC85C, CDCA5, CDCP2, CDH4, CDK18, CEP131, CFAP46, CHDH, CHERP, CHST15, CLPP, CNIH4, CNTFR, CNTN2, COL4A5, COL5A1, CPEB4, CPZ, CRB2, CSNK1G2, CTDP1, CTNNA3, CTSZ, CUEDC1, CUX1, CXXC1, DACT2, DDX27, DES, DLGAP2, DMKN, DPPA4, DRD4, DUSP8, EEF1E1, EEF2KMT, EFEMP1, EHMT1, EIF3C, EIF3CL, EN2, ENHO, EPB41L1, EPS8L2, EPYC, ERC1, ERICH1, EVPL, FADD, FAM120B, FAM120C, FAM167A, FAM171A1, FAM241B, FAM53A, FAU, FBLIM1, FBXO45, FGF18, FOXA1, FOXA2, FOXC2, FOXF1, GABRG3, GALNS, GALNT15, GALNT18, GALNT2, GAPDHS, GAS6, GATA5, GBX2, GFRA2, GIN1, GLB1L2, GNAS, GPKOW, GPR78, GRIP2, GRM4, GRTP1, GSDMD, GSX1, GTF2F1, GTF2I, H1-7, HAUS3, HDAC4, HGS, HMGA1, HMX1, HS3ST2, HS3ST3A1, IER5L, IGLL1, IGSF9B, IQSEC3, IRAK1, ISG20, ITGA11, ITGB4, JAKMIP3, KATNBL1, KBTBD11, KCNAB2, KCNK13, KCNN3, KCNS2, KCNT1, KIF1A, KLHDC7A, KLHL29, KREMEN1, KRTDAP, LEP, LIG1, LRP5, LRRC27, LY6D, LY6K, LYNX1, LYPD2, MAB21L4, MACROD2, MAF, MAGEE1, MAGIX, MAL, MAPK10, MARK2, MCCC1, MCHR1, MECR, MED16, MEGF6, MEX3B, MIB2, MLYCD, MMP25, MMRN2, MORN1, MOV10, MRPL11, MRPL23, MRPL49, MTCL1, MTHFSD, MXD4, MYMK, MYO9B, MYOM2, MYRIP, NAA40, NAALADL1, NCKAP5, NCS1, NECAB2, NFIC, NID2, NKX1-1, NLRP6, NMUR1, NPAS4, NPEPL1, NPIPB9, NPLOC4, NPTX2, NR5A1, NR6A1, NVL, NXN, NXPE4, OLFM3, OR52K2, OSGIN1, OXTR, P2RX7, PAK4, PAX2, PAX9, PCCA, PDP1, PEX10, PI4KA, PID1, PIF1, PIRT, PKNOX2, PLCH2, PLEKHO2, PLP2, PLTP, PLXNA2, POFUT2, POLN, PPM1F, PPM1J, PPP6R2, PRICKLE3, PRM1, PRM2, PRM3, PRR23E, PRRC2A, PRRX1, PSPN, PTMS, PTPRN2, PTPRT, PTPRU, PXDN, RAB40C, RAB44, RAPGEF1, RASA3, RBBP8NL, RBFOX1, RBM38, RBPMS2, RCOR2, RECQL4, RER1, RETREG1, RFPL1, RFX7, RGN, RGS2, RHBDF2, RHOC, RMI2, RNF125, RNF168, SALL3, SBSN, SCUBE1, SEMA7A, SERPINF1, SHISAL1, SKI, SLC12A7, SLC29A2, SLC2A6, SLC35E1, SLC38A10, SLURP1, SMCO1, SMNDC1, SMOC2, SOX8, SPEF1, SPTBN2, SPTBN5, SUN1, SYVN1, TAC4, TACC2, TACSTD2, TAFA3, TAFA4, TAS1R2, TBC1D14, TBC1D22A, TBC1D3B, TBC1D3F, TEPSIN, TEX44, THEM6, TIMM22, TM7SF2, TMEM147, TMEM259, TMEM51, TMEM63A, TMPRSS6, TMTC2, TNNT3, TNP2, TP73, TPRG1L, TRAF2, TRAPPC9, TRIM21, TSHZ3, TSNARE1, TYMP, UGT2B17, UMODL1, UNCX, VAT1L, VPS51, WDR45, WDR53, WRAP73, WWP2, XKR5, XYLT1, YIPF4, YPEL1, YWHAZ, ZBTB46, ZCCHC24, ZDBF2, ZDHHC19, ZFAND2A, ZFPL1, ZFPM1, ZFR2, ZFYVE28, ZNF420, ZNF429, ZNF469, ZNF552, ZNF586, ZNF671, ZNF695, ZNF708, ZNF776, ZNF91, ZNHIT2, ZNHIT3, ZYG11B
